Gene lists read by software from the paper's tables and supplementary files (Rummagene). Names were converted to human gene symbols, whatever the organism studied; row order is not kept.

Genes (292): TCOF1, DHCR24, PSMD11, PPAN, SNRPB, RBM14, TCERG1, GNL3, KPNB1, POLR1D, RMND5B, CCNE1, VAMP8, PXN, CHAF1A, NME2, CDC45, MTHFD1, PCYT1B, ZNF593, FUS, CKS1B, BAG6, NFKBIB, ATIC, GTF2H2, SOCS1, PBX1, AIMP2, MT1G, ERBB3, MSH2, ORC6, AURKA, TPX2, HMGA1, FBP1, EXOSC3, CXADR, PIAS2, NOC2L, TP53, ERCC5, LSM1, RFC4, NLE1, LSM5, GOT2, KIT, PSMA6, TOE1, PLPP2, SIRT1, BIRC5, LRIF1, SNRPC, SYNCRIP, KPNA2, STXBP2, APOE, CDK7, MCM2, PRMT5, RFC5, APEX1, NANOG, BLM, ANP32A, TUBA3C, CCND1, PASK, FUBP1, CASP9, NOP56, EXOSC9, ZNF281, WDR77, PMAIP1, SSB, RUVBL1, COIL, POLD2, SNRPD1, MBD2, ANXA3, HMGB1, CHEK1, FEN1, MSH6, HAUS1, CASP6, PTPN6, PCNA, NUP153, STRBP, CENPE, PAK3, UNG, NUCLEOLIN, STIP1, POU5F1, ANXA2, LUC7L3, SPAG5, MYB, FKBP3, NPM1, ARMC6, TRIM28, CDT1, SET, CRIPTO, ZFP42, PAK1, HSPH1, SUPT3H, GMNN, PHC1, HNRNPAB, NTHL1, CDA, RAD51, U2AF1, NME1, RND1, OTX2, EXO1, EXOSC7, AATF, MNAT1, LSM3, GDF9, FOXO4, CEBPZ, NPPB, HSPA8, GMPS, DPPA2, PHGDH, RPA3, ELAC2, LCK, HNRNPK, BYSL, LSM7, TNFRSF8, AURKB, NUP50, HSP90AB1, WRN, EWSR1, TK1, WDR33, ARID3B, NTAQ1, SALL4, MSH3, PMF1, DCTPP1, CCNB2, BCL2, SLC19A1, HSPE1, POLQ, DNMT3B, RPA1, DHFR, RASL11B, ITGB3BP, HMMR, TIMCC, POP7, MCM6, MRE11, RPP40, PRNP, COPS6, ORC1, MCM10, RFC2, CHEK2, VASP, PPID, PTMA, POLG2, PNN, PARP1, SMNDC1, PSME3, TRAIP, HSPA9, ARL4A, KAT7, WEE1, MRPS12, RBPMS, CDC7, BIK, CTBP2, NOP58, DAXX, HSPA2, LSM4, CCNB1, XRCC5, WRAP73, POLR1C, MATK, SNRPN, GPRIN2, SMARCC1, RECQL4, MCM5, TMPO, ORC2, BRIX1, MCM4, HPRT1, COPS3, DIAPH1, BUB1B, GRB7, MYBL2, NUDT1, STX3, POP1, TRIP13, HSPD1, BAK1, SNRPE, BCCIP, SRSF2, HDAC1, GEMIN6, PSMA3, DAZAP1, SRSF3, MYBBP1A, CKS2, UNC119, PPM1B, MRM3, GADD45A, SNRPF, GEMIN7, RFC3, RCHY1, FBL, MCM3, SNRPA, ZNF165, PFN1, STXBP3, SRSF1, SEPHS1, PA2G4, TDP2, ANAPC1, TMSB4Y, MUTYH, SNURF, POP5, MYC, HDAC2, PHF10, CCNA2, RAD54L, PLSCR1, POLD1, DDX11, SMN1, RPA2, SP1, RAD9A, PSIP1, TARBP2, PHB1, ACTA1, NACC1, SIGLEC12, CDC25C, HSPA14, EXOSC8, NOLC1, TNNI3, PELP1, GAR1, DSCC1, PFDN6, LSM6, EPPK1, SUMO1
Column: 13287_2022_2913_MOESM2_ESM.xlsx-工作表2-Unnamed_25
Caption: Firstly, we recruited **2**  Additional file 2. Table S1. The twenty-six stem gene sets acquired from StemChecker database to identify colorectal cancer subtype

Paper: PMC9185878 (part 3 of 3)
